Paper: PMC3248879
Source: Rummagene, which extracts columns of genes from supplementary tables. Genes are given as human symbols even where the study used another organism, and not in the table's order.

Column: 1471-2202-12-117.nxml--Candidate_genes
Caption: The FTO-interaction networks generated by Coxpresdb and FunCoup are presented in Figure **1**  Candidates genes for FTO-interaction studies based on results from queries in Funcoup, Coxpresdb and IntAct (see Figure 1)PFN2NRTK2BDNFPRKACBVAMP2STAT3NLNBTBD12ZBTB20ATF7IP
Genes (9): ZBTB20, SLX4, ATF7IP, STAT3, BDNF, PRKACB, PFN2, NLN, VAMP2
